Paper: PMC8376865
Gene lists read by software from the paper's tables and supplementary files (Rummagene). Names were converted to human gene symbols, whatever the organism studied; row order is not kept.

Column: 41598_2021_96071_MOESM7_ESM.xlsx-Supplementary_Table_15-Unnamed_2
Caption: molecules that could explain the differential gene expressions observed in MAA data (Supplementary Table **15**)  Supplementary Information 7
Genes (62): ABCB6, AGT, AREG, BDNF, BRD2, BRD4, CDKN2A, CHUK, CLPP, COMMD1, CREBBP, CSF1, CSF2, CSF3, CTSG, DKK1, E2F3, EFNA2, ELK1, ERBB2, FGFR2, FOXM1, FOXO1, FOXO3, GFI1, GLI2, HIF1A, IFNG, IL10RA, IL15, IL5, INSR, IRF7, MFSD2A, MITF, NFE2L2, NTRK2, NUPR1, PML, POR, PPARGC1A, PTCH1, PTGER2, RICTOR, SCAP, SH3TC2, SHH, SMARCB1, SOCS1, SOX9, SPI1, SREBF1, SREBF2, SYVN1, TBX2, TGFB1, TNF, TP53, TRPS1, TWIST1, VCAN, VEGFA
